Paper: PMC11096310 (part 1 of 3)
Source: Rummagene, which extracts columns of genes from supplementary tables. Genes are given as human symbols even where the study used another organism, and not in the table's order.

Column: 41598_2024_61777_MOESM1_ESM.xlsx-TargetScan-Ortholog_of_target_gene; 41598_2024_61777_MOESM1_ESM.xlsx-summarized_data-TargetScan
Genes (377): AAK1 ABCD2 ABHD10 ACBD5 ACVR1C ACVR2A ADGRG2 ADNP AGO2 AGO4 AIF1L AKIRIN1 ALX1 ALX4 ANKRD33B ANKRD46 AP1AR AP3M1 AP5M1 ARHGAP24 ARHGEF12 ARMC10 ARMCX1 ASF1A ATXN3 BAHD1 BCAS3 BCL11B BCL2 BCL7A BEST3 BMP3 BMPR2 BNC2 BOLL BRWD1 BRWD3 BTG2 C11orf87 C17orf75 CADM1 CADM2 CASKIN1 CBX4 CCDC171 CCL1 CCL20 CCL22 CCR7 CD47 CD69 CDC25A CDK6 CDKN2C CHD7 CHIC1 CMC1 CNOT6 CNOT8 CNTFR COL4A1 COQ10B CPEB3 CREBL2 CREBRF CRIM1 CRYBG2 CSRNP3 CYB5R4 DAG1 DAZL DCAF7 DCUN1D3 DMRTC1B DNAJA2 DNAJB14 DNAJC16 DST DUSP8 EDNRB EFNA2 EGR3 EHD1 EIF4EBP2 ELF2 EPHA4 ERG ESM1 ETNK1 EXTL3 FAM107B FAM13A FASLG FAT3 FBXO11 FBXO28 FCHO2 FGD4 FGF18 FGF7 FHDC1 FIRRM FMN1 FOXG1 FOXP1 FOXP2 FRS2 FTO FZD8 GAB1 GABRB2 GATAD2B GID4 GLCCI1 GLIS2 GLYR1 GNG12 GPC4 GRAMD2B GTPBP1 GTPBP10 GXYLT1 HDAC9 HECTD1 HGF HIPK3 HNRNPK HNRNPU HRK HSPA13 HYCC2 IFFO2 IL12A IL6R IL6ST JAG1 JPH1 KAT6A KBTBD6 KBTBD7 KCNA1 KCNK10 KDM7A KLF12 KLF3 KLF5 KLF6 KLF9 KLHL15 KLHL42 KPNA4 KRIT1 LANCL1 LCOR LEMD3 LIFR LMBR1 LRP6 LRRC57 MAP2K3 MAP3K1 MAP3K8 MAPK1 MAPK10 MARCHF5 MARCHF6 MATN2 MBLAC2 MBNL1 MBNL3 MCAM MCMBP MEF2C MEGF9 MEIS1 METAP1 MIA3 MICAL2 MICALL1 MINDY2 MKX MOSMO MPRIP MRPL45 MRPL49 MSH2 MSL1 MSX1 MTAP MTHFD1 MTMR12 MXD1 NAA50 NBEA NECTIN3 NEGR1 NELL2 NETO2 NFAT5 NFIA NFIB NHS NIPAL1 NIPBL NPAS3 NTF3 NUDT5 OLR1 OSR1 PAG1 PAIP2B PAN3 PANK3 PBRM1 PCBP1 PCBP2 PCSK6 PDCD4 PDE3A PDZD2 PDZD8 PELI1 PFKM PHF14 PI15 PIK3R1 PIKFYVE PITX2 PLAG1 PLD1 PLEKHA1 POC1B POM121C PPP1R3A PPP1R3B PPP3CA PRKCE PRP4K PRRG4 PSRC1 PTGR3 PTPN14 PTPN9 PURA PURB PURG PYGO1 RAB11A RAB22A RAD21 RALGPS2 RASA1 RASA2 RASEF RASGRP1 RAVER2 RBM22 RBMS3 RBPJ RDX RECK RELCH RETSAT RFFL RGS7BP RHOB RMND5A RNF111 RNF24 RNFT1 ROBO2 ROR1 RP2 RPP25 RPRD1A RPS6KA3 RSAD2 RSRC2 RTN4 RYBP S100A10 SAMD8 SASH1 SATB1 SCML2 SCRN1 SEMA3A SEMA3E SERP1 SESN1 SESN3 SESTD1 SKI SKP2 SLC10A7 SLC16A10 SLC2A4RG SLC30A10 SLMAP SMAD7 SMARCD1 SNTB2 SNX11 SNX19 SNX29 SOCS6 SOWAHC SOX2 SOX5 SOX6 SOX7 SPART SPPL3 SPRY1 SPRY2 SPRY4 SRL SRSF3 ST3GAL6 ST6GAL1 STAG2 STAT3 STK40 STRN SUZ12 TADA2A TAGAP TBX2 TENM4 TENT5A TESK2 TET1 TGFB2 TGFBI TGFBR2 THBD THRB TIAM1 TIGD2 TIMP3 TLK2 TMEM170A TMEM260 TNKS TNPO1 TNPO3 TNRC6B TNS1 TRAPPC8 TRIM33 TRMT5 TRPM7 TSPAN2 UBE2D3 UBN2 UBR3 UNC80 VASH2 VCL VHL VTA1 WNK3 WNT2B WWP1 XKR4 XKR6 XKR8 YAP1 YOD1 ZBTB47 ZBTB8A ZCCHC3 ZFP36L2 ZNF207 ZNF367 ZNF704 ZSWIM6

Column: 41598_2024_61777_MOESM1_ESM.xlsx-miRDB-Gene_Symbol; 41598_2024_61777_MOESM1_ESM.xlsx-summarized_data-miRDB
Genes (469): ABCA1 ABCD3 ACVR1C ACVR2A ADAMTS3 ADGRE5 ADGRG2 ADNP AGO4 AIF1L AKAP12 AKAP6 AKIRIN1 ALDH1A1 ALX1 ALX4 AMBN AMER1 ANGPTL5 ANKRD37 ANKRD46 ANKS1B ANXA1 APAF1 APH1B ARFRP1 ARHGAP24 ARHGAP32 ARHGEF7 ARL1 ARMCX1 ARMCX5-GPRASP2 ASF1A ATF7IP ATP11B ATP2B4 ATRNL1 ATXN10 B3GAT2 BAHD1 BBIP1 BBS12 BCL11A BCL11B BCL7A BEST3 BMP3 BMPR2 BNC2 BRCC3 BTG2 C17orf75 C5orf58 C7 C8orf44-SGK3 CA1 CADM2 CALCB CALN1 CASKIN1 CASTOR1 CATSPERE CBX4 CCDC121 CCL1 CCL20 CD1A CD69 CDC25A CDH7 CDK2AP1 CENPQ CEP97 CERS5 CETN1 CFAP300 CFL2 CHIC1 CLDN8 CLIC2 CLIC5 CLIP4 CLTRN CNBP CNOT6 COL4A1 COX15 CPEB3 CPNE4 CREBRF CRTAM CRYBG2 CSRNP3 CTR9 CTSC CUX1 DAG1 DCAF7 DDAH1 DDX55 DENND1B DEPDC4 DIPK2A DIRAS2 DLGAP1 DLX2 DNAJB9 DNM1L DSC2 DUSP8 E2F3 EDIL3 EFNA1 EHD1 EIF2S1 ELF2 ELOVL7 EML6 EPHA4 EPM2A EPM2AIP1 ESYT2 EXTL2 FAM13A FAM177B FAM20B FAM3C FANCC FANCM FASLG FASTKD2 FBXO11 FBXO28 FBXO46 FDX1 FGD4 FGF1 FGF18 FKBP14 FMN1 FOXO3 FRMD3 FRS2 FXR1 G2E3 GAB1 GABRB2 GALNT12 GAPT GATAD2B GCLM GCNT2 GID4 GIMAP1-GIMAP5 GIMAP5 GLCCI1 GLDN GLIS2 GNAQ GP9 GPATCH2L GPC4 GPR34 GPRASP2 GRAMD2B GRM1 GTPBP10 HAX1 HGF HIC2 HIPK3 HNMT HNRNPK HNRNPU HSD17B4 HSD17B7 IGF2BP3 IL12A IL6R ING3 INPP4A INTS6 IPO11 IQCH IRAK1BP1 IST1 ITCH ITGB8 ITIH5 JAG1 JPH1 KBTBD6 KCNJ10 KCTD18 KDM1B KDM7A KHDC1 KHDC1L KIAA0825 KIF6 KIN KLF12 KLF3 KLF5 KLF6 KLHL15 KLHL42 KRIT1 LAMA4 LANCL1 LANCL3 LATS1 LCOR LCORL LEMD3 LGR6 LIFR LILRB4 LIX1L LPA LRRC57 LRRIQ3 LTV1 LUM LYRM7 LZTFL1 MALT1 MAN1A2 MAP10 MAP2K3 MAP3K1 MAP3K2 MAPRE1 MAST4 MATN2 MATR3 MBLAC2 MBNL1 MBNL3 MCMDC2 MED21 MEF2C MEI4 MIA3 MINDY2 MKNK2 MPRIP MSH2 MSX1 MTMR12 MTPN MXD3 MYO5B N4BP2L1 NAA50 NCAPG NCOA2 NEGR1 NEK11 NFAT5 NFIA NFIB NIPAL1 NIPAL2 NKIRAS1 NOP14 NPPB NR2C2 NRXN3 NSL1 NTF3 NTRK2 OLFM3 OLR1 OSR1 PAG1 PAIP2B PAN3 PBRM1 PCBP1 PCBP2 PCGF5 PCSK6 PDAP1 PDCD4 PDHA1 PDLIM5 PDZD2 PDZD8 PELI1 PGAP4 PGM1 PGRMC2 PHF14 PHF6 PID1 PIGG PIK3R1 PIKFYVE PITX2 PLAA PLAG1 PLEKHA1 PLP1 PM20D2 POLR3B POM121 PPARA PPP1R3A PPP1R3B PPP1R3D PRDM11 PREX2 PRICKLE2 PRKCE PRMT9 PRP4K PRPF39 PRR5L PRRC1 PTPN20 PTPN4 PTPRG PURB RAB11A RAB6D RAD51AP1 RALGPS2 RAPGEF6 RASA1 RASA2 RASAL2 RASEF RASGRP1 RASSF6 RASSF8 RBM17 RBMS3 RBPJ RECK REPS1 RETSAT RIPOR2 RMND5A RNF103 RNF180 RNF2 RNF32 ROBO2 RP2 RSAD2 RTKN2 RTN4 S100A10 SACM1L SAMD8 SAMD9 SATB1 SC5D SCML2 SCN8A SCRN1 SEPTIN10 SESN1 SETD9 SEZ6L SGK3 SGO1 SKI SKP2 SLC16A10 SLC17A5 SLC22A15 SLC2A4RG SLC30A10 SLC35F5 SLC5A7 SLC7A6 SLC8A3 SLC9A6 SMAD7 SMARCD1 SMURF2 SOCS5 SOCS6 SOS2 SOWAHC SOX5 SOX7 SP100 SPAG11B SPDYA SPEF2 SPON1 SPRY1 SPRY2 SRL ST3GAL6 ST6GAL1 ST8SIA3 STAG2 STAT3 STK3 STK38L STK40 STRN SUV39H2 SUZ12 SYT15 TAF5 TAGAP TAT TBL1XR1 TBX2 TC2N TENT5A TESK2 TET1 TFDP1 TGFB2 TGFBI THPO THRB TIAM1 TIMP3 TLR4 TMED10 TMEM163 TMEM170A TNFAIP3 TNPO1 TNRC6B TPRG1L TRAPPC8 TRIP11 UBE2D1 UBE2D3 UBR3 ULBP3 UNC80 USP15 VASH2 VCL VSNL1 WWC2 WWP1 XKR6 YAP1 YOD1 ZBTB41 ZCCHC3 ZDHHC17 ZFP36L2 ZGRF1 ZNF200 ZNF217 ZNF326 ZNF35 ZNF367 ZNF527 ZNF576 ZNF592 ZNF680 ZNF704 ZNF728 ZNF805 ZNF99 ZSWIM6 ZXDA

Column: 41598_2024_61777_MOESM1_ESM.xlsx-starbase-geneID
Genes (2142): AASDHPPT ABAT ABCA1 ABCA12 ABCC5 ABCD3 ABHD10 ABHD2 ABHD4 ABI2 ABTB1 ACAD8 ACAT1 ACBD5 ACCS ACO1 ACOT13 ACTR1A ACTR6 ACVR2A ACVR2B ACVRL1 ADAM19 ADAM9 ADARB1 ADGRE5 ADGRG2 ADIPOR1 ADNP ADORA2A ADPGK ADRB1 AEBP2 AFDN AFG2A AFG2B AFTPH AGGF1 AGO2 AGO4 AGPAT5 AHCTF1 AHCYL2 AHSG AIDA AIF1L AIRIM AJUBA AK2 AKAP12 AKAP5 AKAP7 AKIRIN1 AKR1C2 AKR7A2 AKT1S1 ALCAM ALDH1A1 ALDH9A1 ALG6 ALG9 ALPP ALX1 AMER1 AMOTL1 AMPD3 AMTN ANGEL1 ANKFY1 ANKMY2 ANKRD12 ANKRD27 ANKRD33B ANKRD34A ANKRD46 ANKRD49 ANKS1A ANP32E ANXA1 ANXA4 AP1AR AP1S3 AP3M1 AP4S1 AP5M1 APAF1 APBB2 APH1A APH1B APOB APOC1 APPBP2 APPL1 AQP4 ARCN1 AREL1 ARF6 ARFGAP3 ARFIP1 ARFRP1 ARHGAP19 ARHGAP24 ARHGAP29 ARHGAP31 ARHGAP32 ARHGAP5 ARHGEF10 ARHGEF12 ARHGEF26 ARHGEF3 ARHGEF37 ARHGEF39 ARHGEF7 ARID2 ARID3B ARID4A ARIH2 ARL1 ARL14EP ARL4D ARL5A ARL6IP1 ARL8B ARMC10 ARMC8 ARMCX1 ARMCX2 ARMCX3 ARMCX5 ARNT ARNT2 ARPP19 ARRDC3 ARSD ASAP1 ASAP2 ASB6 ASCC3 ASF1A ATAD1 ATAD2B ATF7 ATG14 ATG2A ATG5 ATM ATMIN ATOSA ATP10D ATP11A ATP11B ATP11C ATP2B1 ATP2B4 ATP5IF1 ATP5MC1 ATP5MG ATP6V0E1 ATP6V1A ATP6V1C1 ATP9A ATPAF1 ATXN10 ATXN3 ATXN7L3B AZIN1 B3GALNT1 B4GALT5 B4GAT1 BACE1 BACH1 BAHD1 BAMBI BARX2 BAZ2A BCAS1 BCAT1 BCL10 BCL11A BCL11B BCL2 BCL7A BCLAF1 BECN1 BICRAL BIRC5 BIVM BLTP3A BLTP3B BLZF1 BMF BMPR2 BMS1 BNIP1 BNIP2 BNIP5 BORA BPNT2 BPTF BRD1 BRD10 BRD2 BRI3 BRIX1 BRMS1L BRPF3 BRWD1 BRWD3 BSDC1 BTBD3 BTBD7 BTBD9 BTG2 BTLA BTRC C17orf75 C19orf53 C1QTNF1 C1orf21 C1orf216 C1orf226 C21orf91 C3orf70 C7 C8orf33 C9orf40 CAB39 CABLES1 CACNA1G CACNB2 CACNG1 CADM1 CADM2 CALCB CALD1 CALU CAMK2D CAMKK2 CAMKMT CAMSAP1 CAMSAP2 CAMTA1 CAPN2 CAPRIN1 CASKIN1 CASP2 CASP8 CAST CASTOR1 CBFB CBL CBLL1 CBX4 CCDC102B CCDC120 CCDC14 CCDC142 CCDC170 CCDC34 CCDC47 CCDC77 CCDC9B CCL1 CCL20 CCL22 CCN1 CCN3 CCND2 CCNG1 CCNT2 CCPG1 CCR6 CCR7 CCSAP CCSER2 CCT5 CD164 CD226 CD2AP CD46 CD47 CD59 CD69 CDC25A CDC42BPA CDC42EP3 CDC42SE1 CDC50A CDC73 CDCA7 CDCA8 CDK14 CDK18 CDK2AP1 CDK6 CDKN2AIP CDKN2B CDON CDR2L CDS2 CELF5 CENPN CENPP CENPQ CEP57L1 CEP83 CEP85 CEP97 CERK CERS2 CERT1 CFAP97 CFH CFHR1 CFL2 CGN CHCHD4 CHD1L CHD6 CHD7 CHD9 CHIC1 CHM CHMP4C CHUK CIRSR CKAP2 CKS1B CLCC1 CLCN4 CLDN1 CLDND1 CLIC2 CLIC5 CLINT1 CLIP1 CLIP2 CLIP4 CLNS1A CLSTN2 CLTRN CMBL CMPK1 CMTM6 CNIH4 CNN3 CNNM2 CNOT1 CNOT6 CNOT6L CNOT8 CNOT9 CNPY4 COL10A1 COL12A1 COL24A1 COL3A1 COL4A1 COL4A5 COMMD8 COPS4 COPS7A COQ9 CORO1C COTL1 COX20 COX6A1 CPEB3 CPT2 CRAMP1 CREB1 CREB3L2 CREB5 CREBL2 CREBRF CRIM1 CRKL CROT CRTC3 CRY2 CRYBG2 CRYL1 CRYZ CRYZL1 CSNK2A1 CSRNP2 CSRNP3 CSTB CTCF CTDSP2 CTIF CTNNA1 CTR9 CTSB CTSC CUX1 CXCL10 CXCL5 CYB561D1 CYB5D1 CYBC1 CYBRD1 CYP1B1 CYP27B1 CYP2U1 CYP3A5 DAG1 DARS2 DAZL DBNDD1 DCAF10 DCAF11 DCAF7 DCN DCP1A DCTN1 DCTN4 DCUN1D3 DCUN1D4 DDAH1 DDHD2 DDI2 DDX1 DDX17 DDX52 DDX55 DDX60L DEGS1 DENND10 DENND11 DENND1B DENND2B DESI2 DGKB DGKH DHCR24 DHX33 DICER1 DIMT1 DIP2B DIPK2A DKK3 DLC1 DLG1 DLG3 DLG5 DLX2 DMAC2 DNAAF4 DNAJA1 DNAJA2 DNAJA4 DNAJB12 DNAJB14 DNAJB6 DNAJB9 DNAJC15 DNAJC16 DNAJC19 DNAJC27 DNAJC5 DNAJC6 DNASE1L1 DNM1L DNM2 DNMT3B DNTTIP1 DORIP1 DPP8 DPYSL2 DRAM2 DRC8 DSC2 DSG1 DST DSTN DTWD2 DUSP10 DUSP16 DUSP5 DUSP8 DUT DVL3 DYNC1LI1 DYNC2H1 DYNLT3 DYRK2 DZIP1 E2F2 E2F3 E2F6 E2F7 EBF3 ECI2 EDARADD EDRF1 EEF1A1 EFNA1 EFR3A EGLN1 EGR3 EHD1 EID1 EIF1AX EIF2A EIF2AK3 EIF4B EIF4E3 EIF4EBP2 EIF4G1 EIF5 EIF5A ELAVL1 ELF2 ELL2 ELOVL4 ELOVL7 ELP1 EN2 ENAH ENDOD1 ENPP1 ENPP4 EP400 EPAS1 EPB41L4A EPB41L5 EPDR1 EPHA4 EPM2AIP1 EPS15 ERBB3 ERBB4 ERG ERGIC1 ERI1 ERLIN1 ERP44 ESR1 ESYT2 ETNK1 ETS1 ETV1 EXOC4 EXOC5 EXOSC1 EXPH5 EXTL3 EZH1 FAABTP FAF2 FAM107B FAM114A2 FAM120AOS FAM124A FAM133A FAM13A FAM156A FAM156B FAM168B FAM20B FAM217B FAM220A FAM234B FAM3C FAM47E-STBD1 FAM50B FAM53C FAM76B FANCI FANCM FASLG FAT4 FBLN1 FBN1 FBXL17 FBXL2 FBXL20 FBXO11 FBXO28 FBXO33 FBXO46 FCHO2 FERMT2 FGD4 FGF1 FGF5 FGFRL1 FHDC1 FHIP1A FHIP2A FIGN FIRRM FKBP14 FKBP5 FKTN FLI1 FLNB FLOT2 FMC1-LUC7L2 FMNL2 FMR1 FNBP1 FNDC1 FNIP1 FNIP2 FOXK1 FOXK2 FOXM1 FOXN2 FOXO1 FOXO3 FOXP1 FOXP2 FRS2 FSD1L FSTL1 FUBP3 FXN FXR1 FYCO1 FZD4 FZD6 G2E3 G3BP1 G3BP2 GAB1 GABPB1 GABRG2 GALNT12 GALNT2 GALNT4 GALNT7 GAPVD1 GARRE1 GASK1B GATAD2B GBP1 GBP3 GCC2 GCNT2 GCOM1 GDAP1 GET1 GFI1 GFM1 GFM2 GID4 GIMAP1-GIMAP5 GIMAP5 GINS1 GIT2 GJA1 GK5 GLCCI1 GLCE GLIS2 GLS GLYR1 GMFB GNA12 GNAI3 GNB4 GNG12 GNPDA1 GNS GOLGA3 GOLGA4 GOLGB1 GOLM2 GOPC GOT1 GPAT3 GPATCH2 GPATCH2L GPC4 GPCPD1 GPD1L GPD2 GPR107 GPR158 GPR180 GPRASP2 GPRASP3 GRAMD2B GRB10 GRB2 GREB1 GRHL2 GRK3 GRPEL2 GRSF1 GSE1 GSS GSTCD GTF2H1 GTF2I GTF3C4 GTPBP1 GXYLT1 GXYLT2 H3-3B H4C9 HAP1 HAS3 HAUS3 HAUS6 HAX1 HBP1 HBS1L HDAC9 HDDC3 HDLBP HEBP2 HECTD1 HECW2 HERPUD2 HGF HGSNAT HIBCH HIC2 HIF1AN HIPK1 HIPK3 HK2 HLA-DQA1 HMCES HMGB2 HMGB3 HMGCR HMGCS2 HMGN1 HNMT HNRNPA2B1 HNRNPA3 HNRNPF HNRNPH1 HNRNPK HNRNPLL HNRNPU HOMER1 HOXA9 HPCAL1 HPSE2 HS2ST1 HS3ST3B1 HSD17B12 HSD17B4 HSDL1 HSDL2 HSPA12A HSPA13 HSPA4L HSPA8 HSPBAP1 HSPH1 HTATIP2 HTN1 HYAL3 HYCC2 ID4 IDH1 IDH3A IDS IER3IP1 IFFO2 IFIT2 IFIT5 IFT25 IFT38 IFT81 IGF1R IGF2BP1 IGF2BP3 IGFBP3 IGHMBP2 IHH IKBIP IKBKG IKZF2 IL10 IL12A IL17RD IL1B IL1RAP IL6R IL6ST ILF2 ILF3 IMP3 ING3 INO80D INPP4A INSR INTS14 INTS3 INTS6 IP6K1 IPCEF1 IPO11 IPO5 IPO9 IPPK IQCH IQGAP1 IRAK1BP1 IREB2 IRF2BPL ITFG2 ITGA1 ITGA2 ITGAM ITGB1BP1 ITGB8 ITIH1 ITPKC ITPR1 ITPRID2 ITPRIPL2 ITSN2 JADE1 JADE3 JAG1 JAK2 JCAD JMJD1C JMY JPH1 JPT2 KANK1 KANK2 KANSL3 KAT6A KAT6B KAZN KBTBD4 KBTBD6 KBTBD7 KBTBD8 KCNAB2 KCNG3 KCNJ2 KCTD12 KCTD20 KDM1B KDM3B KDM4B KDM5A KDM5B KDM7A KHDC1 KHDC1L KHNYN KIAA0319L KIAA0753 KIAA1549 KIAA2013 KIF3B KLF12 KLF3 KLF5 KLF6 KLF8 KLF9 KLHL15 KLHL20 KLHL42 KLHL5 KLHL8 KMT2A KMT2D KMT5A KPNA4 KPNA6 KRABD3 KRIT1 KRT80 L2HGDH LAMA5 LANCL1 LARP1 LARP1B LARP4 LAT2 LATS1 LBR LCA5 LCLAT1 LCOR LCORL LEAP2 LEMD3 LEPR LETM1 LGALSL LGR6 LHFPL2 LIFR LIMA1 LIN28B LIN7C LITAF LMBR1 LMNB1 LMO3 LNPEP LNX2 LONP2 LONRF1 LONRF2 LOXL2 LPGAT1 LPIN1 LPIN3 LPP LRP11 LRP6 LRR1 LRRC20 LRRC47 LRRC57 LRRC58 LRRC8B LSM3 LSM4 LTBP1 LTN1 LTV1 LUC7L2 LUM LUZP1 LYPD3 LYPD6 LYRM1 LYRM2 LYRM7 LYSMD4 LYST LZTFL1 MAL2 MALT1 MAML1 MAMLD1 MAN1A1 MAN1A2 MAP1B MAP2 MAP2K3 MAP2K7 MAP3K1 MAP3K20 MAP3K21 MAP3K4 MAP3K8 MAP4K3 MAP7D2 MAPK1 MAPK10 MAPK14 MAPK1IP1L MAPRE1 MARCHF3 MARCHF5 MARCHF6 MARCKSL1 MARS2 MAST4 MATCAP2 MATN2 MATR3 MAX MBL2 MBLAC2 MBNL1 MBNL3 MBOAT7 MBP MBTD1 MBTPS2 MCAM MCC MCM10 MCMBP MCTP2 MCU MDN1 MEAK7 MECP2 MED12L MED13 MED21 MED28 MED9 MEDAG MEF2A MEF2C MEGF9 MEIS1 MEIS2 MELK MERTK METTL16 METTL21A METTL3 MFAP1 MFAP3 MFAP3L MFAP4 MGAT4A MGME1 MIA3 MIB1 MICALL1 MICOS10 MICU3 MID1IP1 MIDEAS MIEF1 MIER3 MIGA1 MINDY2 MINDY3 MINPP1 MIPOL1 MKLN1 MKNK2 MKRN1 MKX MLLT6 MLPH MMP16 MOAP1 MOB1B MOB3B MOB4 MON2 MORC3 MORC4 MORF4L2 MOSMO MOXD1 MPHOSPH10 MPPED2 MPRIP MRFAP1 MRI1 MRM2 MRPL30 MRPL49 MRPL9 MRPS10 MRPS11 MRPS22 MRPS25 MSH2 MSI1 MSL1 MSL3 MSMO1 MSX1 MTA2 MTAP MTBP MTF1 MTHFD2 MTMR1 MTMR12 MTMR9 MTPAP MTPN MTRF1 MTRR MVD MXD1 MXRA7 MYBL1 MYEF2 MYH9 MYO10 MYO1E MYO3A MYO6 MYSM1 MYT1L N4BP2L1 NAA16 NAA30 NAA40 NAA50 NAAA NABP1 NAMPT NAP1L3 NAP1L5 NAPB NAPEPLD NAV1 NBEA NCAPD3 NCOA2 NCOA3 NCOA4 NCSTN NDN NECTIN1 NECTIN3 NEDD4 NEK1 NEK7 NELL2 NEMP1 NEO1 NETO2 NEXMIF NF2 NFAM1 NFAT5 NFATC2IP NFE2L1 NFIA NFIB NFKB1 NHS NIN NINL NIPAL1 NIPAL2 NIPBL NIPSNAP2 NKAPD1 NKIRAS1 NKIRAS2 NMNAT1 NOMO1 NOMO3 NOS1AP NOTCH2NLA NPAS3 NPTN NR2C1 NR2C2 NR2E1 NR5A2 NRCAM NRF1 NRIP1 NSD2 NSD3 NSUN2 NT5C3A NT5DC3 NT5E NUAK2 NUDT21 NUP42 NUP58 NUSAP1 OAZ2 OBI1 OCIAD1 OGA OGT OLA1 OLFM3 OLR1 ONECUT2 OPA1 OSBPL11 OSBPL3 OSGIN2 OSTC OSTM1 OTUD3 OTUD4 OTUD7B OTULIN OXNAD1 OXTR P3H2 P4HA1 PACC1 PAFAH1B1 PAG1 PAIP2 PAIP2B PALM2AKAP2 PALS1 PAN3 PANK3 PAPSS1 PAPSS2 PAQR3 PAQR5 PARM1 PAX9 PBRM1 PCBP1 PCBP2 PCDH10 PCDH18 PCDHA1 PCDHA10 PCDHA11 PCDHA12 PCDHA13 PCDHA2 PCDHA3 PCDHA4 PCDHA5 PCDHA6 PCDHA7 PCDHA8 PCDHA9 PCDHAC1 PCDHAC2 PCED1B PCGF3 PCGF5 PCMT1 PCNA PCNX4 PCOLCE2 PCSK6 PDCD4 PDCD6 PDE3A PDE4A PDE4B PDE4D PDE7A PDHA1 PDIK1L PDLIM5 PDP2 PDS5B PDXK PDZD2 PEAK1 PEAR1 PEF1 PELI1 PELI2 PER2 PEX19 PFKFB2 PFKM PGAM1 PGAP4 PGAP6 PGM1 PGM2 PGM2L1 PGM5 PGRMC1 PGRMC2 PHACTR2 PHAX PHC3 PHF13 PHF14 PHF20 PHF20L1 PHF3 PHF6 PHLDA1 PHLPP2 PHTF2 PI15 PI4K2B PIAS3 PID1 PIF1 PIGG PIGN PIGX PIK3C2A PIK3C2B PIK3CA PIK3R1 PIK3R3 PIK3R4 PIKFYVE PIP4P2 PIP5K1B PITHD1 PITPNA PITX2 PJA2 PKD2 PKIB PKN2 PKNOX1 PKP1 PKP4 PLAG1 PLCB1 PLD1 PLEKHA1 PLEKHA2 PLEKHA3 PLEKHA8 PLEKHB2 PLEKHG2 PLEKHG3 PLEKHH1 PLEKHM1 PLPP6 PLSCR1 PLSCR4 PLXDC2 PM20D2 PMEPA1 PNMA2 PNPLA8 PNRC2 POC1B-GALNT4 POGLUT3 POLDIP3 POLE3 POLI POLR1D POLR1F POLR2M POLR3B POM121 POM121C POPDC1 POU4F1 PPARA PPARD PPAT PPIA PPID PPIF PPIG PPM1H PPM1L PPP1CB PPP1CC PPP1R3B PPP1R3D PPP1R8 PPP2R1B PPP2R5E PPP3CA PPP4R3B PRDM11 PRDX3 PREPL PRKAA1 PRKAA2 PRKAB2 PRKAG2 PRKCA PRKCE PRKRA PRMT2 PRP4K PRPF3 PRPF39 PRPSAP2 PRR5L PRRC1 PRRG1 PRRG4 PRRX1 PRXL2A PSAT1 PSD3 PSMB5 PSMD12 PSME3 PSRC1 PTAR1 PTBP3 PTCD3 PTGES3 PTGFRN PTK2 PTPDC1 PTPN11 PTPN13 PTPN14 PTPN4 PTPN9 PTPRB PTPRG PTPRJ PTPRU PURA PURB PURG PVR PWWP2A PYCR3 PYROXD1 QKI QRICH1 QSER1 RAB10 RAB11A RAB11FIP2 RAB11FIP5 RAB14 RAB15 RAB21 RAB22A RAB23 RAB2B RAB36 RAB3GAP2 RAB5B RAB6A RAB6C RAB6D RAB8A RABGEF1 RABIF RABL3 RAC1 RAD21 RAD51AP1 RAD51B RAD51D RAF1 RALA RALB RALGAPA1 RALGAPB RALGPS2 RAN RAP2A RAPGEF6 RAPH1 RASA1 RASA2 RASAL2 RASEF RASGRP1 RASSF3 RASSF8 RAVER2 RBCK1 RBFOX2 RBM12B RBM15B RBM22 RBM27 RBM33 RBMS1 RBMS3 RBPJ RBSN RCBTB1 RCC2 RCCD1 RCN1 RCOR1 RCOR3 RDH11 RDX RECK REEP1 REEP5 RELCH REPS1 RERG RESF1 RET REV1 RFFL RFX7 RGCC RGS1 RGS4 RHOB RIC8B RIMOC1 RIOK1 RIOX2 RIT1 RLIG1 RMND5A RNASE4 RNASEL RNF103 RNF11 RNF111 RNF128 RNF138 RNF144A RNF185 RNF2 RNF217 RNF24 RNF38 RNF41 RNF6 RNFT1 ROR1 RP2 RPA2 RPAP3 RPIA RPL15 RPL31 RPL7 RPRD1A RPS23 RPS6KA3 RPS6KA5 RPS6KB1 RSAD2 RSBN1 RSRC2 RTF1 RTKN2 RTL10 RTL8B RTN4 RUNDC1 RUNDC3B RUNX1 RYBP S100A10 S1PR3 SACM1L SACS SALL3 SAMD10 SAMD3 SAMD8 SAMD9 SAR1A SASH1 SASS6 SATB1 SAV1 SC5D SCAF11 SCARB2 SCD SCD5 SCLT1 SCML2 SCP2 SCRN1 SCYL3 SDC3 SDE2 SDHAF3 SDHC SDHD SEC22A SEC23A SEC24C SEC61B SEC63 SECISBP2L SEL1L SELENOI SELENOT SEMA3A SENP1 SEPTIN10 SEPTIN11 SEPTIN2 SEPTIN8 SERAC1 SERBP1 SERF1A SERF1B SERINC1 SERP1 SERPINB5 SERPINI1 SERTAD2 SESN1 SESN3 SESTD1 SET SETD1B SETD6 SETX SFT2D1 SGCB SGK3 SGMS1 SGO1 SGO2 SGTB SH3BGRL SH3BGRL2 SH3D19 SH3GL2 SH3GLB1 SH3PXD2A SH3PXD2B SH3RF1 SH3RF3 SHISAL1 SHMT2 SHROOM2 SHTN1 SIK2 SIKE1 SINHCAF SIPA1L2 SIRAL1 SKI SKP2 SLBP SLC10A7 SLC11A2 SLC12A2 SLC12A6 SLC16A10 SLC16A2 SLC16A6 SLC16A7 SLC17A5 SLC18B1 SLC1A1 SLC1A4 SLC22A15 SLC22A23 SLC25A25 SLC25A44 SLC26A2 SLC2A12 SLC2A13 SLC2A4RG SLC31A1 SLC31A2 SLC33A1 SLC35D4 SLC35F5 SLC35F6 SLC36A1 SLC37A3 SLC38A1 SLC38A2 SLC39A14 SLC39A9 SLC40A1 SLC46A3 SLC47A1 SLC5A3 SLC66A3 SLC6A14 SLC71A1 SLC71A2 SLC7A1 SLC7A11 SLC7A6 SLC7A6OS SLC9A2 SLC9A6 SLCO4A1 SLF2 SLITRK1 SLK SLMAP SLU7 SMAD2 SMAD7 SMAP2 SMARCC1 SMARCD1 SMARCE1 SMC1A SMC2 SMG1 SMIM14 SMOC1 SNAP29 SNAPIN SNED1 SNIP1 SNRK SNRPD1 SNRPD3 SNTB1 SNTB2 SNX1 SNX11 SNX27 SNX29 SNX30 SNX4 SOAT1 SOCS4 SOCS5 SOCS6 SOCS7 SORBS2 SORL1 SOS2 SOWAHC SOX12 SOX4 SOX5 SOX6 SOX7 SOX9 SP1 SP140L SPART SPATA2 SPIDR SPIN1 SPINT1 SPOCK1 SPON1 SPPL3 SPRED1 SPRED2 SPRING1 SPRY1 SPRY2 SPRY4 SPTLC2 SPTSSA SPTSSB SPTY2D1 SQSTM1 SRCIN1 SRI SRPK1 SRPK2 SRPRA SRRM1 SRSF11 SRSF12 SRSF2 SRSF3 SRSF6 SSTR1 SSU72 SSX2IP ST3GAL1 ST6GAL1 ST6GALNAC6 STAG2 STAMBP STARD13 STAT2 STAT3 STAU2 STBD1 STC1 STEAP2 STIM2 STK24 STK3 STK35 STK36 STK38L STK4 STK40 STOML1 STRADA STRADB STRBP STRN STX3 STX7 STXBP5 STYK1 SUDS3 SULF1 SUMO3 SUSD6 SUV39H2 SUZ12 SYDE2 SYNGAP1 SYNJ2 SYNJ2BP SYPL1 SYT14 TAB2 TAB3 TACC1 TADA2A TADA2B TAF1 TAF5 TAF5L TAF8 TANC1 TAOK1 TAP2 TASOR2 TATDN2 TBC1D13 TBC1D15 TBC1D17 TBC1D2 TBC1D2B TBC1D31 TBC1D4 TBC1D5 TBK1 TBL1XR1 TBPL1 TBX2 TBX3 TC2N TCAIM TCEAL3 TCEAL5 TCF20 TCF3 TCF4 TCTA TDP2 TEAD1 TENT4A TENT5A TENT5C TESK2 TET1 TET2 TEX15 TEX261 TEX35 TFAP2C TFB2M TFDP1 TGFA TGFB2 TGFBI TGFBR1 TGFBR2 TGFBR3 TGOLN2 THAP10 THAP12 THAP5 THAP6 THBD THBS1 THBS2 THOC7 THRB THTPA TIAM1 TIE1 TIMCC TIMP3 TJAP1 TK2 TLCD5 TLN2 TLR4 TMC7 TMCC1 TMED10 TMED4 TMED7 TMEM106B TMEM135 TMEM14A TMEM170A TMEM184C TMEM245 TMEM248 TMEM263 TMEM33 TMEM38B TMEM50B TMEM68 TMEM80 TMPO TMTC1 TMTC3 TMTC4 TNFAIP3 TNFRSF10B TNFRSF10D TNFRSF11B TNFRSF19 TNKS TNKS2 TNPO1 TNRC6A TNRC6B TNS1 TNS3 TOB1 TOMM34 TOMM6 TOMM70 TOP2A TOPORS TOR1AIP2 TOX4 TP53BP2 TP53INP1 TP63 TPBG TPCN2 TPM3 TPP1 TPPP3 TPRG1L TRAF5 TRAK1 TRAK2 TRAM1 TRAPPC10 TRAPPC13 TRAPPC2 TRAPPC8 TRIM11 TRIM2 TRIM25 TRIM33 TRIM59 TRIM9 TRIP11 TRMT10A TRMT5 TRMT6 TRMT61A TRPM7 TRPS1 TRUB1 TSC1 TSEN2 TSHZ1 TSNAX TSPAN12 TSPAN13 TSPAN2 TSPAN3 TSPAN31 TSPO TSPYL4 TSTD2 TTC39C TTC8 TTC9 TTF2 TTL TUBGCP3 TUFT1 TULP4 TWF1 TXNDC5 TXNIP TXNL4A TYW3 UAP1 UAP1L1 UBA6 UBE2A UBE2D1 UBE2D3 UBE2E1 UBE2K UBE2O UBE2W UBE2Z UBE3A UBE3C UBE4A UBFD1 UBL3 UBN1 UBN2 UBR3 UBTF UHMK1 UNG UNKL UPRT URM1 USF3 USO1 USP22 USP24 USP28 USP38 USP40 USP45 USP46 USP47 USP53 USP7 UST UTP14C UTP15 UTRN VAMP7 VANGL1 VASH1 VASH2 VCF1 VCL VDAC1 VENTX VHL VIM VMAC VMP1 VOPP1 VPS26A VPS33A VPS35L VPS36 VPS4B VPS52 VRK3 VSNL1 VTA1 WAC WARS2 WASF2 WBP2 WDFY1 WDR26 WDR3 WDR44 WDR48 WDR55 WDR5B WDR7 WNT5A WSB1 WWC2 WWP1 WWP2 WWTR1 XKR6 XPO1 XPO4 XRN1 XXYLT1 YAP1 YEATS4 YIPF5 YKT6 YOD1 YTHDF3 YWHAZ ZBED6 ZBED8 ZBTB11 ZBTB18 ZBTB21 ZBTB24 ZBTB34 ZBTB35 ZBTB38 ZBTB39 ZBTB41 ZBTB44 ZBTB9 ZC3H11A ZC3HAV1 ZCCHC10 ZCCHC2 ZCCHC3 ZDHHC13 ZDHHC17 ZDHHC9 ZEB2 ZFHX3 ZFHX4 ZFP1 ZFP14 ZFP36L1 ZFP36L2 ZFP69B ZFTA ZFYVE16 ZFYVE9 ZHX1 ZIC5 ZKSCAN2 ZKSCAN5 ZKSCAN8 ZMIZ1 ZMYM1 ZMYND11 ZNF10 ZNF100 ZNF112 ZNF12 ZNF148 ZNF184 ZNF189 ZNF200 ZNF207 ZNF211 ZNF217 ZNF28 ZNF280B ZNF280C ZNF280D ZNF326 ZNF33B ZNF35 ZNF367 ZNF431 ZNF445 ZNF449 ZNF462 ZNF510 ZNF530 ZNF554 ZNF566 ZNF568 ZNF576 ZNF592 ZNF595 ZNF605 ZNF609 ZNF621 ZNF654 ZNF655 ZNF678 ZNF680 ZNF695 ZNF704 ZNF708 ZNF709 ZNF74 ZNF770 ZNF776 ZNF83 ZNF84 ZNHIT6 ZRANB1 ZRANB2 ZSCAN20 ZSCAN25 ZSWIM6 ZXDA ZZEF1
